Paper: PMC11717701
Gene lists read by software from the paper's tables and supplementary files (Rummagene). Names were converted to human gene symbols, whatever the organism studied; row order is not kept.

Column: 41375_2024_2363_MOESM4_ESM.xlsx-Supplementary_Table_2-Unnamed_1
Genes (61): YY1 SIX5 E2F4 EP300 SPI1 ETS1 EBF1 USF2 BRCA1 MTA3 NFIC TCF3 BCLAF1 ATF3 STAT5A USF1 IRF3 NFE2 BHLHE40 RUNX3 SREBF1 CHD2 BCL3 MYC SIN3A NFYA SREBF2 ZEB1 ZZZ3 IRF4 RCOR1 TCF12 SMC3 CREB1 IKZF1 RXRA TAF1 RFX5 CEBPB REST SRF POU2F2 ELF1 ZBTB33 MEF2C TBL1XR1 NFYB SP1 TBP CTCF ELK1 STAT3 WRNIP1 BATF CHD1 MAZ BCL11A STAT1 NR2C2 MEF2A ZNF384

Column: 41375_2024_2363_MOESM4_ESM.xlsx-Supplementary_Table_6-Supplementary_Table_6
Genes (89): DDX3X IRF1 ZFP36L1 ATRX SETD2 MRGPRX4 INO80E USP7 SP140 MAFB H1-5 NFKBIA NCOR1 RFTN1 LCE1D MAF MAN2C1 H1-3 RPL5 KDM6A CCND1 BHLHE41 TNFRSF11B TET2 DUSP2 HUWE1 RPS3A NFKB2 CREBBP KMT2B LTB EGR1 CDKN2C KLHL6 BCL7A ARID1A RPRD1B ACTG1 H1-4 H2BC12 BTG1 MAML2 TCL1A PRKD2 IDH2 PABPC1 TRAF3 MAX DTX1 IDH1 PTPN11 NDUFC2 ARID2 ATM KMT2C SYT17 RB1 CYLD TGDS ABCF1 RASA2 DNMT3A PIM1 FGFR3 TENT5C UBR5 BRAF NRAS CDKN1B H1-2 TRAF2 EP300 XBP1 IRF4 PANK3 SAMHD1 RPL10 TP53 POT1 PRDM1 KRAS ZNF292 DIS3 SF3B1 FUBP1 KDM5C PIK3CA NF1 SLC35G5
